Paper: PMC12282622
Source: Rummagene, which extracts columns of genes from supplementary tables. Genes are given as human symbols even where the study used another organism, and not in the table's order.

Column: SYB2-19-e70029-s004.xlsx-补充表3-Unnamed_1
Genes (136): ACAT1 ADRA1A ADRA1B ADRA1D ALB ALOX15 ANXA1 AP2M1 APEX1 APOLD1 AR ARL2 ATP12A ATP4A ATP5F1A B2M BCHE BCKDHB CALM2 CAPN2 CASP10 CD3D CD5 CD53 CDC37 CEACAM5 CELF2 CES1 CKB CNR1 CRIP2 CRP CYP11B1 CYP11B2 CYP1A2 CYP2C8 CYP3A4 CYP3A5 CYP3A7 DCXR DHCR7 DYNC1I1 DYRK1A ELANE ELN F2 FAAH FGFR2 FLNA FMO1 GCHFR GLS GNB3 GNG7 GRK6 GRN GSN GTF3C1 GUCY1A1 GUCY1B1 HBB HDAC6 HDC HPN HSD11B2 HSD3B1 IAPP IDO1 JTB KLK3 KMO KYNU MAOA MAOB MECR MGLL MLANA MMP7 MMP9 MXI1 MYO9B NCAM1 NDUFA5 NKX2-1 NNAT NOS2 NOX1 NPY NR3C1 PAICS PCSK1N PDE1A PDE2A PLA2G1B PMP22 POLR1B PON1 PPP2CB PRKG1 PTGDS PTGS1 PTGS2 PTPRN2 PTPRR RAB40C RGS1 RGS8 RHEB RPL6 RPS3A SCGB1A1 SCN10A SCN5A SDC4 SERPINA6 SHANK2 SHBG SLC22A8 SLC4A4 SLCO1A2 SNN SNRK SYK SYN2 TCF4 TDO2 THY1 TMPO TNF TNFRSF8 UMOD VASP VAT1 VTN XPO1 YWHAZ

Column: SYB2-19-e70029-s003.xlsx-Sheet1-Unnamed_2
Genes (98): ACAT1 ADRA1A ADRA1B ADRA1D ALB ALOX15 ANXA1 APEX1 APOLD1 AR ATP4A ATP5F1A B2M BCHE CALM2 CAPN2 CASP10 CD3D CDC37 CEACAM5 CES1 CKB CNR1 CRP CYP11B1 CYP1A2 CYP2C8 CYP3A4 CYP3A5 CYP3A7 DCXR DHCR7 ELANE F2 FAAH FGFR2 FLNA FMO1 GLS GRK6 GRN GSN GUCY1A1 GUCY1B1 HBB HDAC6 HDC HPN HSD11B2 HSD3B1 IDO1 KLK3 KYNU MAOA MAOB MECR MGLL MMP7 MMP9 MXI1 MYO9B NKX2-1 NOS2 NPY NR3C1 PAICS PDE1A PDE2A PLA2G1B PMP22 POLR1B PON1 PPP2CB PTGDS PTGS1 PTGS2 PTPRN2 PTPRR RGS1 RPS3A SCGB1A1 SCN10A SCN5A SDC4 SERPINA6 SHBG SLC22A8 SLCO1A2 SYK SYN2 TCF4 TDO2 THY1 TNF VASP VAT1 VTN XPO1
